Paper: PMC9886283 (part 14 of 238)
Gene lists read by software from the paper's tables and supplementary files (Rummagene). Names were converted to human gene symbols, whatever the organism studied; row order is not kept.

Column: Table1.XLSX-target_module_up_symbol-Unnamed_180
Caption: Click here for additional data file
Genes (2473): AAAS AAMP ABCC5 ABCC6 ABCE1 ABCG4 ABHD17A ABHD6 ABHD8 ACAA1 ACAD10 ACADM ACADVL ACBD3 ACHE ACLY ACO2 ACOT11 ACOT9 ACSL1 ACSM5 ACTR2 ACTR6 ACTR8 ACVRL1 ACYP1 ADA2 ADAM10 ADAM11 ADAMTS6 ADAMTSL2 ADAMTSL4 ADAP2 ADAR ADARB2 ADCY3 ADCY7 ADCY8 ADGRB2 ADGRE5 ADGRG1 ADGRL4 ADH1A ADIPOR1 ADK ADO ADSL ADTRP AEBP1 AFDN AFF1 AFF4 AFG3L2 AGFG2 AGK AGL AGPAT4 AGPS AGR2 AHI1 AHNAK2 AIDA AIMP1 AK2 AKAP17A AKAP5 AKAP7 AKAP8 AKAP8L AKAP9 AKT1 AKT3 ALDH1B1 ALDH3A1 ALDH3B1 ALMS1 AMD1 AMOT AMPH AMT ANAPC1 ANAPC5 ANGPTL4 ANK3 ANKLE2 ANKMY1 ANKRA2 ANKRD11 ANKRD12 ANKRD49 ANKRD6 ANP32B ANXA5 ANXA6 AOC2 AP1M2 AP2M1 AP2S1 AP3D1 AP3M2 AP4E1 AP4S1 APBB2 APBB3 APC2 APOBR APOE APOL2 APOL3 APPBP2 APPL1 AQP1 AQP7 ARAP1 ARF1 ARF6 ARGLU1 ARHGAP1 ARHGAP19 ARHGAP33 ARHGDIA ARHGEF28 ARHGEF4 ARL15 ARL4C ARL4D ARL6IP5 ARMC1 ARMC6 ARMCX2 ARMCX6 ARPC5L ARRB1 ARSA ARSD ASCC3 ASF1B ASIC2 ASIC3 ASMTL ASNS ASPM ASPSCR1 ASTN1 ATAD5 ATF5 ATF6 ATG2A ATIC ATOX1 ATP10A ATP10B ATP11B ATP2A3 ATP2B2 ATP2B3 ATP2C1 ATP5F1A ATP5MC1 ATP5MC2 ATP5PF ATP6AP1 ATP6V0D1 ATP6V0E2 ATP6V1G1 ATP8A2 ATR ATRAID ATRNL1 AUTS2 AVPR1A B2M B3GALT2 B3GALT4 B4GALT7 B4GAT1 BABAM1 BACH1 BAG1 BAG2 BAHD1 BAK1 BAMBI BANK1 BAP1 BATF3 BAX BAZ1A BBIP1 BBX BCAN BCL11B BCL2A1 BDH1 BECN1 BET1 BICDL1 BIN1 BLCAP BLK BLM BLNK BLTP2 BMI1 BMP1 BMP6 BNIP3 BNIP3L BORA BPGM BPHL BRAF BRCA1 BRD8 BRF1 BRINP1 BRSK2 BTG3 BTN2A1 BTRC BUB1 BUB1B BUB3 BUD23 BZW2 C10orf88 C11orf58 C12orf43 C14orf132 C14orf93 C19orf53 C1QA C1orf159 C1orf35 C1orf50 C21orf91 C2CD5 C2orf72 C3orf52 C4BPB C5 C5AR1 C5orf22 C6 CAB39 CAB39L CACFD1 CACNA1C CACNA1H CACNB3 CACNG2 CACNG3 CACNG4 CACTIN CAD CADPS2 CALCOCO1 CALM3 CALML4 CALU CAMK2A CAMK2B CAMK2N1 CAMKV CAMTA2 CAND2 CAP1 CAPN11 CAPN6 CAPRIN2 CASP1 CASP10 CASP6 CASP7 CASQ1 CASS4 CBFB CBLB CBLC CBLL1 CBX7 CBY1 CCDC177 CCDC186 CCDC22 CCDC25 CCDC28A CCDC28B CCDC57 CCDC92 CCDC93 CCL11 CCL20 CCN4 CCNA1 CCNA2 CCNB2 CCND1 CCND2 CCNG2 CCNL1 CCPG1 CCR4 CCT4 CCT6A CCT7 CCT8 CD151 CD163 CD164 CD300C CD320 CD36 CD3E CD55 CD59 CD74 CD81 CD82 CD83 CD93 CDA CDC123 CDC25A CDC34 CDC40 CDC42 CDC42EP4 CDC45 CDC6 CDH15 CDH8 CDH9 CDIP1 CDK3 CDK4 CDK5R2 CDK5RAP1 CDKL1 CDKL3 CDKN3 CDON CEBPA CEBPZ CELF3 CENPA CENPB CEP131 CEP164 CEP170 CEP295 CEP68 CEP83 CERK CES1 CETN2 CFAP410 CFAP46 CFAP69 CGGBP1 CHAF1B CHD1L CHD5 CHKB CHMP2A CHMP5 CHMP6 CHMP7 CHORDC1 CHP1 CHPF CHPT1 CHRNB1 CHST15 CHST3 CHSY1 CIAO3 CIB2 CIC CIDEA CILP CIT CITED2 CKS2 CLASP1 CLBA1 CLCA2 CLCN2 CLCN4 CLCN6 CLCN7 CLDN1 CLDN5 CLEC16A CLEC1A CLEC2D CLEC4A CLIC1 CLIC2 CLINT1 CLK3 CLMN CLN8 CLP1 CLPB CLSTN3 CLTCL1 CLUL1 CMTM6 CNDP2 CNGA1 CNIH1 CNIH4 CNNM2 CNNM4 CNP CNPY2 CNPY3 CNTLN CNTN1 CNTNAP2 COA1 COASY COL13A1 COL15A1 COL1A1 COL1A2 COL8A1 COL8A2 COLEC12 COLGALT1 COPS5 COPS8 COPZ1 COQ8A CORO1C COX11 COX15 COX17 COX6C COX7C CPD CPQ CPSF4 CPSF6 CPSF7 CPT2 CPVL CRB1 CREB3L1 CREB3L2 CREBL2 CREBZF CREG1 CRELD1 CRELD2 CRIM1 CRIP1 CRIP2 CRIPT CRLF3 CRY2 CRYAB CRYBG3 CRYZL1 CSE1L CSF3 CSGALNACT1 CSK CSNK1G2 CSRNP3 CST7 CSTF2 CTCF CTF1 CTLA4 CTNNBL1 CTNND1 CTPS1 CTSB CTSC CTSS CTSZ CTTN CUTC CWC25 CXCL12 CXCL8 CXCR4 CYBRD1 CYP20A1 CYP2D6 CYP2E1 CYRIB CYTH2 CYTH3 DAPK2 DAPP1 DARS1 DBF4 DBF4B DCAF4 DCBLD2 DCK DCLK2 DCP2 DCTN1 DCTN2 DCTN6 DCX DDA1 DDHD2 DDIT3 DDR2 DDRGK1 DDX23 DDX3X DDX42 DDX46 DDX60 DENND1A DENND2D DENND4B DENND5B DENND6B DENR DEPDC5 DESI1 DEXI DFFB DGCR8 DGKQ DHDDS DHRS3 DHRS7B DHRS9 DHX15 DHX32 DHX35 DHX38 DICER1 DIPK2B DIRAS2 DIS3 DKC1 DKK3 DLAT DLD DLG5 DLGAP1 DLGAP5 DLX5 DMAC2L DMTN DNA2 DNAAF5 DNAH17 DNAI2 DNAI4 DNAJB2 DNAJC10 DNAJC17 DNAJC22 DNAJC28 DNAJC8 DNAJC9 DNAL4 DNASE2 DNMBP DOC2A DOCK3 DOCK4 DOK2 DOK4 DOLK DONSON DPM1 DPP3 DPP6 DPY19L1 DRAP1 DRC3 DRC9 DSC1 DSCC1 DTWD1 DUSP10 DUSP22 DUSP26 DUSP6 DUT DYNC1I2 DYNC1LI1 DYNC2I1 DYNC2LI1 DYRK3 DZANK1 E2F2 E2F4 E4F1 EBAG9 ECHDC1 ECHS1 ECI1 ECT2 EDF1 EDNRB EDRF1 EEA1 EED EEF1E1 EEF2 EFHD2 EFR3B EGF EGR1 EGR4 EHBP1 EHD4 EIF1B EIF2B3 EIF3E EIF3F EIF3I EIF3J EIF4A1 EIF4A2 EIF4B EIF4EBP1 EIF4EBP2 EIF4H EIPR1 ELAVL4 ELK1 ELK3 ELMO2 ELOA ELOC ELOVL1 EMC7 EML1 EMSY EMX2 EN1 ENAH ENDOG ENG ENSA ENTPD1 ENTPD7 ENTREP2 EPB41L2 EPB41L5 EPCAM EPHA4 EPHB1 EPHX1 EPHX2 EPN2 EPN3 EPOR EPS15L1 EPS8 EPS8L2 ERAL1 ERAP2 ERBB4 ERC1 ERG28 ERICH1 ERMP1 ERO1A ERP44 ESPL1 ETFA ETFB ETFDH ETV3 EVI5 EVL EXOC1 EXOC3 EXOSC7 EXOSC8 EXOSC9 EXPH5 EXTL1 EXTL3 EYA3 F10 FADD FAF2 FAH FAIM FAM110B FAM110D FAM111A FAM114A1 FAM120A FAM149A FAM174C FAM193A FAM216A FAM32A FAM50A FARP1 FASN FASTKD4 FASTKD5 FBN1 FBXL18 FBXL5 FBXL7 FBXO21 FBXO28 FBXO42 FBXW4 FCER1G FCMR FDX1 FFAR3 FGF12 FGF14 FGF5 FGFR3 FHL3 FKBP3 FKBP8 FKRP FLNA FLOT1 FLT1 FLT3LG FLT4 FMO2 FNBP4 FOLR2 FOLR3 FOS FOSL2 FOXJ1 FOXK2 FOXO3 FOXRED2 FPGS FRG1 FRMD4A FRMD4B FRMPD1 FRMPD4 FRS2 FSD1 FST FTSJ1 FUBP1 FUS FUT8 FUT9 FXYD1 FYCO1 FZD6 G3BP1 GAA GAB1 GABBR1 GABBR2 GABRA4 GABRA5 GABRB1 GABRB3 GABRG2 GAD2 GADD45A GADD45GIP1 GAGE1 GAK GAL3ST4 GALE GALK2 GAPVD1 GAS7 GATA3 GATA6 GATD3 GBP2 GCLC GCNT1 GDAP2 GDI2 GDPD5 GET1 GFAP GFOD1 GFPT1 GFUS GGH GGT5 GID4 GID8 GINS3 GJA5 GLB1 GLRX GLRX3 GLRX5 GLS2 GMDS GMNN GMPPA GNA11 GNA15 GNAI1 GNAO1 GNAZ GNB5 GNG12 GNG5 GOLGA3 GOLGA5 GOLGB1 GON4L GOSR2 GPALPP1 GPATCH2L GPATCH8 GPC1 GPC4 GPC5 GPI GPKOW GPM6A GPNMB GPR107 GPR132 GPR137 GPR143 GPR157 GPR161 GPR162 GPR176 GPR37L1 GPR63 GPR87 GPRASP1 GPRC5A GPRIN2 GPS1 GPT GPX1 GPX3 GRAP GRB14 GREM1 GRIA3 GRIK2 GRIK4 GRIN1 GRINA GRK3 GRK5 GRM3 GRSF1 GRTP1 GSDMB GSTA3 GSTM2 GSTM5 GTF2A2 GTF2F2 GTF3C3 GTPBP4 GTPBP8 GUCY1B1 GUF1 GYG1 GYS2 GZMH HABP4 HADHA HAPLN2 HBB HDAC2 HDAC6 HDDC2 HDHD5 HECTD3 HELLS HELZ HEMK2 HERC1 HERC4 HERC6 HERPUD1 HES2 HIC2 HIGD2A HINFP HIVEP2 HJURP HK3 HLA-DRA HLTF HMG20B HMGA2 HMGB1 HMGCL HMGCR HMMR HMOX1 HNRNPA2B1 HNRNPH3 HNRNPR HNRNPU HOOK2 HOXA10 HOXA2 HOXA3 HOXB3 HOXB7 HOXC6 HPCA HPCAL4 HPGD HPGDS HS1BP3 HS2ST1 HS6ST1 HSBP1 HSD11B2 HSD17B12 HSD17B3 HSD17B4 HSD17B6 HSDL2 HSF2 HSF4 HSPA4 HSPA5 HSPA8 HSPB3 HSPBP1 HSPD1 HTR1E HTR2A HTRA1 HTRA2 HUS1 HYAL1 HYAL4 HYOU1 ICAM1 ICAM3 ICE1 ICMT ICOSLG IDH2 IDS IER2 IFFO1 IFI6 IFIH1 IFIT1 IFITM2 IFNAR1 IFRD2 IFT20 IFT70A IFT74 IGF2BP2 IGFBP4 IGSF6 IKBKB IKBKE IKBKG IKZF3 IKZF5 IL10 IL10RA IL10RB IL13RA1 IL18R1 IL1B IL36R IL3RA IL4R IL6R IL6ST IMPA2 IMPDH1 IMPDH2 ING1 ING3 INHBA INHBB INPP4A INPP5A INPP5D INPP5F INSM1 INTS11 IP6K1 IP6K2 IPO5 IQSEC2 IQSEC3 IRAK3 IRF2BP1 IRF3 IRF8 IRF9 IRX5 ISOC1 ITGA2 ITGA7 ITGAL ITGB3 ITGB5 ITGB8 ITM2A ITPKA ITPKB ITPKC ITPRID2 ITSN2 JAK3 JCHAIN JHY JMJD4 JPH2 JPT1 JUNB JUND KANK3 KANSL1L KAT2A KAT6A KAT7 KBTBD11 KCNA1 KCNAB2 KCNC1 KCNC4 KCND1 KCNH6 KCNJ16 KCNJ9 KCNK12 KCNK15 KCNMB3 KCNN2 KCNN4 KCNV1 KCTD15 KCTD17 KCTD2 KCTD20 KCTD5 KCTD9 KDELR2 KDM1A KDM3A KDM4A KDM4D KDM6A KDR KEAP1 KHDC4 KHDRBS2 KHK KIAA0513 KIAA0753 KIAA1549L KIDINS220 KIF11 KIF14 KIF20A KIF23 KIF2C KIF3A KIF3B KIF3C KIF4A KIRREL1 KIT KITLG KL KLHL18 KLHL2 KLHL21 KLHL23 KLHL24 KLHL9 KLK1 KLRB1 KNL1 KPNA3 KPNA4 KPNB1 KRT32 KRT5 KRT6A KTN1 KYNU L3MBTL1 LANCL1 LANCL2 LARP4 LARP6 LARP7 LARS2 LASP1 LAT2 LCK LCN2 LDB3 LEMD3 LETMD1 LGALS8 LGI1 LHFPL2 LHFPL6 LHX6 LIAS LIG1 LILRB2 LILRB5 LIMK2 LIN7A LIN7B LMF1 LMOD1 LPAR2 LPGAT1 LPIN2 LPL LRBA LRCH4 LRFN3 LRIG2 LRP10 LRP12 LRP2BP LRP3 LRP4 LRPAP1 LRRC1 LRRC17 LRRC36 LRRC42 LRRC59 LRRFIP1 LRRK1 LRRTM4 LSM12 LSM3 LSM6 LSM7 LSR LSS LST1 LTA4H LTBP1 LTBP3 LUZP2 LXN LY6H LY86 LYN LYPD3 LYPLA1 LZTFL1 LZTR1 LZTS1 MACIR MAD2L1 MAEA MAFB MAGOH MAK16 MAL MALT1 MAN1C1 MAN2A1 MANF MAP2 MAP3K5 MAP3K6 MAP3K7 MAP3K9 MAP4K3 MAPK10 MAPK1IP1L MAPK6 MAPK8IP3 MAPKAP1 MAPKAPK2 MARCKSL1 MARK4 MAST2 MAST3 MAU2 MAVS MAZ MBD1 MBD2 MBNL1 MBOAT2 MBTD1 MBTPS1 MC4R MCFD2 MCM3AP MCM7 MCTS1 MCUR1 MDH1 ME1 MEA1 MED1 MED28 MEF2C MEGF6 MERTK METAP1 METTL13 METTL25B METTL3 MFAP3 MFAP3L MFAP4 MFSD1 MGAT2 MGAT3 MGAT4B MGLL MGST2 MIA2 MICB MICU1 MID1 MID2 MILR1 MISP MITF MKNK2 MKRN2 MLEC MLLT11 MLST8 MME MMP1 MMP2 MMP27 MMRN2 MN1 MOB1A MOB3B MOBP MOCS2 MORC2 MORC3 MOSPD3 MPHOSPH6 MPHOSPH8 MPPED1 MPRIP MPZL1 MRFAP1L1 MRM3 MRNIP MRPL16 MRPL20 MRPL23 MRPL33 MRPL35 MRPL40 MRPL42 MRPL49 MRPS18A MRPS30 MRPS33 MRPS35 MSH6 MSRA MSRB2 MST1R MTCH1 MTCH2 MTCL1 MTERF4 MTF2 MTFR1 MTIF2 MTMR11 MTMR2 MTMR3 MTOR MTPAP MTSS1 MTUS1 MTX2 MUC5B MVB12B MVD MXI1 MXRA5 MYBL2 MYBPC3 MYC MYCBP2 MYCT1 MYF5 MYL12A MYLIP MYO15B MYOZ2 MYT1 N4BP1 N4BP2L1 NAA15 NAA35 NAA50 NAAA NAB1 NAB2 NACAD NAGPA NALF2 NAP1L1 NAP1L3 NAP1L4 NARS1 NCBP2 NCKIPSD NCS1 NCSTN NDC1 NDRG4 NDST3 NDUFB1 NDUFB2 NDUFB7 NDUFC1 NDUFS1 NDUFS2 NDUFV2 NEB NECAB2 NEDD4L NEK11 NEK7 NEK9 NELL2 NEMF NEU1 NEU3 NEURL1 NEUROD6 NFATC1 NFATC2IP NFATC3 NFATC4 NFIB NFIL3 NFKB1 NFKB2 NFKBIB NFKBIE NFU1 NFYA NFYB NGLY1 NHERF2 NHLH1 NIPA2 NIPSNAP3B NIT1 NIT2 NLE1 NLGN3 NLRP3 NME4 NMT2 NNT NOAZFP NOL12 NOL3 NOP10 NOTCH2 NOTCH4 NPC2 NPEPPS NPM1 NPR3 NPY NR1D2 NR2C2 NR2F2 NR2F6 NR4A3 NR6A1 NRCAM NRG2 NRP2 NRSN2 NRXN1 NRXN2 NSA2 NSDHL NSMAF NT5DC3 NTAN1 NTSR2 NUBPL NUCB1 NUCKS1 NUDT2 NUP188 NUP205 NUP58 NUP62 NUP85 NUP88 NUPR1 NXF1 NXPH3 OAZ2 OCRL ODR4 OFD1 OGFOD1 OGFOD2 OGG1 OLFM1 OLFML2A OLR1 OPLAH OPTN OR12D2 OR12D3 ORAI2 ORAI3 ORC2 OSBPL2 OSBPL8 OSGIN1 OSR2 OXSR1 P2RX5 P2RY1 P2RY13 P2RY2 P3H1 P3H2 P4HA2 P4HB P4HTM PACSIN3 PADI2 PAF1 PAFAH2 PAICS PAK1 PAK4 PAK5 PALS1 PAMR1 PAN2 PANX1 PAPPA PAQR4 PARD6A PARG PARN PARP1 PARP11 PARP2 PATJ PATZ1 PAX6 PBXIP1 PCBP2 PCBP3 PCCB PCDH1 PCDH12 PCDH17 PCDHB11 PCDHB6 PCDHGA3 PCDHGC3 PCIF1 PCLAF PCLO PCM1 PCNX1 PCYT2 PDAP1 PDCD1LG2 PDCD5 PDE1B PDE1C PDE6D PDE7B PDGFA PDGFB PDGFRA PDGFRB PDHA1 PDIA2 PDIA3 PDIA6 PDK1 PDK2 PDLIM3 PDS5A PDSS1 PDSS2 PEBP1 PECR PENK PEX10 PEX2 PFDN2 PFDN5 PFKFB2 PFKFB4 PFKP PGBD5 PGLYRP4 PGP PHACTR4 PHB1 PHF1 PHF20L1 PHF24 PHGDH PHKA1 PHKG2 PI4KA PIBF1 PIDD1 PIGA PIGB PIGC PIGH PIGQ PIK3C2A PIK3R3 PIN1 PIP4K2B PIP5K1C PISD PITRM1 PKN1 PKNOX2 PLA2G6 PLAG1 PLAUR PLCB1 PLCH2 PLCL2 PLEKHA4 PLEKHA6 PLEKHB2 PLEKHF1 PLEKHH3 PLEKHO1 PLIN3 PLK3 PLN PLPP1 PLPPR4 PLVAP PLXNB3 PMAIP1 PMEPA1 PMPCA PMS1 PNO1 PNPLA2 PNPLA4 PNPO PNRC1 PODXL2 POFUT1 POLD1 POLD2 POLDIP3 POLE2 POLI POLR1C POLR2G POLR3B POLR3D POP5 POSTN POU6F1 PPA2 PPARA PPARD PPBP PPFIBP2 PPIC PPIH PPIL2 PPM1B PPM1E PPP1CA PPP1R10 PPP1R13B PPP1R37 PPP2CB PPP2R2A PPP2R5A PPP2R5B PPP4R1 PPP6R2 PPWD1 PQBP1 PRAF2 PRAMEF10 PRDM1 PRDM13 PRDM2 PRDX1 PREP PRKAB2 PRKAR1A PRKAR1B PRKCA PRKCD PRKCG PRKCH PRKCQ PRKD1 PRKG1 PRKRIP1 PRKX PRMT7 PROM1 PROS1 PRPF19 PRPF31 PRPF38B PRPF39 PRPH2 PRPS1 PRR15L PRRG4 PRUNE1 PSEN1 PSMA3 PSMA6 PSMB10 PSMB4 PSMB5 PSMB6 PSMC1 PSMD10 PSMD14 PSMD7 PSMD9 PSME2 PSMG2 PTBP1 PTBP3 PTDSS1 PTGDS PTGES PTGIR PTK2 PTK2B PTOV1 PTP4A2 PTPN11 PTPN12 PTPN14 PTPN21 PTPN22 PTPN3 PTPN4 PTPN6 PTPN9 PTPRB PTPRG PTPRR PTPRT PTPRU PTTG1IP PUS1 PVR PXMP2 PYCR1 QDPR R3HCC1 R3HCC1L R3HDM4 RAB11A RAB11B RAB11FIP1 RAB11FIP2 RAB15 RAB21 RAB27A RAB2A RAB31 RAB33B RAB40B RAB40C RAB4A RAB4B RAB5B RAB6A RAB9A RACGAP1 RAD51 RAD51AP1 RAD54L RAD9A RADX RAE1 RALGDS RAMP2 RANBP17 RANBP3 RANBP6 RAP2B RAPGEF3 RAPGEF4 RARB RARG RARRES2 RASA1 RASAL1 RASGRP3 RASL10A RASL11B RBBP4 RBFOX2 RBKS RBL1 RBM10 RBM15 RBM15B RBM48 RBM5 RBMS2 RBMX2 RBP4 RBPJ RCHY1 RDH11 REC8 RECK REEP4 REL REXO4 RFC1 RFC4 RFXANK RGL2 RGP1 RGS17 RGS19 RGS4 RGS9 RHBDF2 RHOQ RIBC2 RIC3 RIC8B RIMS1 RIN2 RING1 RIOK2 RIPOR2 RLF RMC1 RMDN3 RMND5B RNASEH1 RNASEL RNASET2 RNF10 RNF11 RNF121 RNF139 RNF170 RNF19B RNF208 RNF43 RNF5 RNF7 RNF8 RNFT2 RNPS1 ROCK2 ROGDI RPA3 RPAP1 RPAP3 RPF1 RPGR RPH3AL RPIA RPL10 RPL12 RPL17 RPL22 RPL23A RPL3 RPL30 RPL32 RPL35 RPL35A RPL39L RPL6 RPL7A RPP30 RPP38 RPRD2 RPS14 RPS15A RPS23 RPS24 RPS27A RPS3A RPS5 RPS6KA2 RPS6KA5 RPS6KB2 RPSA RRAD RRAGD RRP1 RRP12 RRP15 RRP1B RRP8 RRS1 RSAD1 RSAD2 RSF1 RTCA RTCB RTL8C RTP4 RTRAF RUBCN RUVBL1 RXYLT1 RYR2 S100A2 SACS SAMD9 SAP30 SAR1A SAT1 SATB1 SATB2 SCAMP3 SCAMP5 SCARB1 SCCPDH SCD SCG3 SCGN SCMH1 SCML1 SCN3A SCN3B SCN4A SCNM1 SCNN1A SCP2 SCRN3 SCYL2 SDAD1 SDC3 SDCBP SDHB SDS SEC11A SEC23A SEC24C SEC31A SEC61A1 SEC61G SECISBP2 SECISBP2L SEH1L SEL1L SELENOT SELL SEMA3F SEMA3G SEMA5A SEMA6B SENP7 SEPHS1 SEPHS2 SERBP1 SERINC1 SERPINB8 SERPINB9 SERTAD3 SESN1 SET SETD2 SETD3 SETD4 SETMAR SF1 SF3A3 SF3B3 SFMBT1 SFN SFPQ SFRP1 SFXN1 SGCD SGF29 SGPL1 SGSM3 SH2B3 SH3BGRL SH3GL2 SH3GL3 SH3GLB1 SHC1 SHFL SHLD2 SHOC2 SHQ1 SHROOM2 SIDT2 SIGLEC9 SIGMAR1 SIPA1L1 SIRT1 SIRT4 SIRT5 SKIC2 SKIC8 SLA SLAMF7 SLC11A2 SLC12A5 SLC14A2 SLC15A3 SLC16A1 SLC16A3 SLC16A5 SLC19A2 SLC20A1 SLC23A2 SLC24A2 SLC24A3 SLC25A10 SLC25A11 SLC25A13 SLC25A32 SLC25A37 SLC27A2 SLC27A3 SLC27A6 SLC28A3 SLC2A11 SLC2A4RG SLC2A6 SLC2A8 SLC30A5 SLC34A2 SLC35A1 SLC35B1 SLC35C1 SLC35D2 SLC37A4 SLC38A12 SLC38A7 SLC46A3 SLC4A1AP SLC4A2 SLC50A1 SLC52A1 SLC5A1 SLC6A1 SLC6A12 SLC6A13 SLC6A16 SLC6A9 SLC7A1 SLC8A2 SLC8B1 SLC9A1 SLC9A8 SLC9D1 SLCO2A1 SLIRP SLITRK2 SLK SMAD3 SMARCA4 SMARCA5 SMARCC1 SMCHD1 SMCO4 SMPD1 SMS SMURF2 SMYD5 SNCA SNCAIP SNIP1 SNRNP40 SNRNP70 SNRPA1 SNRPD1 SNRPE SNRPF SNRPG SNRPN SNTA1 SNTB1 SNTB2 SNX1 SNX10 SNX11 SNX13 SNX17 SNX6 SOAT1 SOCS1 SOCS2 SOD1 SORCS3 SORD SOS1 SOX2 SOX21 SOX3 SP4 SPAG4 SPAG5 SPAG6 SPARCL1 SPART SPATA20 SPCS1 SPDL1 SPG21 SPI1 SPIN1 SPINT2 SPRING1 SPSB3 SPTAN1 SPTB SPTBN1 SPTLC2 SQLE SQOR SRBD1 SRF SRGAP2 SRP14 SRP54 SRPK3 SRPRB SRRD SRRM1 SSB SSBP1 SSBP2 SSNA1 SSR1 SSR3 SSRP1 SSX7 ST3GAL1 ST3GAL5 ST6GALNAC2 ST7 ST8SIA4 STAB1 STAM STAMBP STAP1 STC1 STIL STK10 STK25 STK26 STK39 STMN3 STON1 STRADA STRN STUB1 STX10 STX1A STX3 STX7 STXBP5L SUB1 SUCLG2 SUGP1 SULT1A1 SULT2B1 SUPT4H1 SUPT6H SUPT7L SURF1 SURF2 SUSD4 SUSD6 SUV39H1 SVEP1 SVIL SYK SYNGR3 SYNJ2BP SYNPO SYNRG SYT11 TAC3 TACC2 TACO1 TAF1 TAF1C TAGLN3 TALDO1 TANK TAP1 TAS2R16 TASOR TATDN2 TBC1D15 TBC1D22A TBC1D4 TBP TBPL1 TBX1 TBX2 TBX6 TCAF1 TCEA2 TCERG1 TCIM TCP1 TCTN1 TDG TDRKH TEF TEFM TEKT2 TEP1 TERF2IP TERT TESK2 TET3 TEX14 TEX264 TF TFDP1 TFG TFPI TGFBRAP1 THBD THOC2 THUMPD1 THUMPD2 THY1 TIE1 TIMM17A TIMM17B TIMM22 TIMM23 TIMM44 TIMM50 TIMP2 TIMP3 TIMP4 TINF2 TJP2 TK2 TKFC TLCD3A TLR3 TM7SF2 TMED10 TMED3 TMED5 TMEM106B TMEM11 TMEM127 TMEM14A TMEM161A TMEM165 TMEM176A TMEM185B TMEM208 TMEM214 TMEM223 TMEM258 TMEM40 TMEM47 TMEM50B TMEM51 TMEM53 TMEM59L TMEM80 TMEM9B TMX2 TMX4 TNFAIP2 TNFRSF10B TNFRSF11A TNFRSF12A TNFRSF4 TNFSF10 TNFSF8 TNK2 TNNI3K TNPO1 TNS4 TOB2 TOLLIP TOM1 TOMM20 TOMM22 TOP2A TOP2B TOR1A TOR1B TP53AIP1 TP53I11 TP53I3 TPD52L2 TPRA1 TPX2 TRAF3IP2 TRAF6 TRAK2 TRAM1 TRAPPC11 TRAPPC6A TREM1 TRHDE TRIB2 TRIM2 TRIM22 TRIM3 TRIM33 TRIM46 TRIP11 TRIP6 TRIT1 TRMT2A TRMU TRO TROAP TRPC1 TRPM1 TRPM3 TSC22D3 TSG101 TSKU TSNAX TSPAN13 TSPAN15 TSPAN8 TSPOAP1 TSPYL1 TSPYL5 TSR2 TTBK2 TTC17 TTC28 TTC3 TTC9 TTPAL TUBB TUBG2 TUBGCP3 TWF2 TXLNA TXLNG TXNIP TXNRD2 UBA2 UBA3 UBE2B UBE2C UBE2D1 UBE2E1 UBE2Q1 UBE2S UBE2Z UBIAD1 UBP1 UBQLN2 UBR7 UBTF UBXN4 UCP2 UCP3 UFD1 UFM1 UFSP2 UGCG UGDH UGT8 ULBP2 ULK1 UNC119B UNC13A UNC45A UNC50 UQCR11 UQCRB UQCRC1 UQCRFS1 UQCRH UQCRQ URB2 UROD USF2 USP1 USP10 USP2 USP20 USP22 USP49 USP6NL USP7 USP9X UTP18 UTP20 UTP25 UTP3 UTP6 UXS1 VAMP1 VAMP7 VAPA VAT1 VAV3 VBP1 VCAN VCPIP1 VGF VIP VPS13B VPS33A VPS8 VRK1 WASHC5 WDR1 WDR11 WDR3 WDR33 WDR43 WDR47 WDR7 WDR73 WDR74 WDR77 WDR82 WDTC1 WFDC1 WIF1 WIPF2 WLS WNT6 WNT7A WTAP XAB2 XCL1 XDH XPNPEP1 XPO1 XPO6 XPO7 XPOT XRCC5 XYLT2 YARS2 YBX1 YEATS2 YPEL5 YRDC YTHDF2 YTHDF3 YWHAB ZBTB17 ZBTB22 ZBTB33 ZBTB39 ZC3H11A ZC3H12A ZC3H13 ZC3H7B ZCCHC24 ZCWPW1 ZDHHC11 ZDHHC14 ZDHHC18 ZDHHC7 ZFAND3 ZFAND5 ZFHX4 ZFP36L2 ZFPM2 ZFR2 ZFTRAF1 ZKSCAN3 ZKSCAN4 ZMPSTE24 ZNF106 ZNF117 ZNF12 ZNF124 ZNF134 ZNF14 ZNF142 ZNF154 ZNF16 ZNF185 ZNF197 ZNF202 ZNF207 ZNF217 ZNF224 ZNF226 ZNF235 ZNF236 ZNF253 ZNF254 ZNF273 ZNF274 ZNF277 ZNF292 ZNF302 ZNF334 ZNF335 ZNF343 ZNF350 ZNF391 ZNF408 ZNF432 ZNF440 ZNF451 ZNF460 ZNF467 ZNF473 ZNF550 ZNF551 ZNF557 ZNF562 ZNF580 ZNF589 ZNF606 ZNF696 ZNF711 ZNF75D ZNF764 ZNF839 ZNHIT1 ZSCAN12 ZSCAN9 ZWILCH
